Paper: PMC10557631 (part 1 of 6)
Source: Rummagene, which extracts columns of genes from supplementary tables. Genes are given as human symbols even where the study used another organism, and not in the table's order.

Column: media-1.xlsx-TableS8_-_TableS8_Gene_module_l-TableS8_Gene_module_list
Caption: From 11 marmosets (**TableS1**)
Genes (209): ABCA6 ABCC8 ACACB ACTN2 ADRA1B AGAP2 AK1 AMOTL1 ANGPT1 ANKRD29 ANO4 ARK2C ATCAY ATP10A ATP1B2 ATP5IF1 BAG1 BMPER BOLA3 C2CD2 C8orf88 CA11 CALY CAMK1 CASQ2 CCDC3 CCDC9 CDH9 CDKN2D CELSR2 CHRM2 CHRNA2 CHRNA5 CLEC2L CLVS2 CMTM8 COL4A3 COL4A4 COX7B CPNE5 CPNE7 CRACDL CREG2 CRYM CXXC4 CYP2J2 CYSTM1 DAGLA EEF1A2 EIF1B ELAVL2 ELOVL4 ENC1 ENPP5 EPHB2 EPHX4 FAM78B FAM81A FNDC5 FOXP2 GABRA4 GABRD GAD1 GDAP1 GFRA2 GLIS1 GPLD1 GPR176 GRID2IP GRIK3 GSG1L HAPLN4 HRH3 HS3ST2 HTR2A HTR7 IGSF21 IL1RAPL2 IQCJ IQSEC2 IRAG1 ITPRID1 JPH1 KANK1 KCNA2 KCNC3 KCNH3 KCNH8 KCNK10 KCNK12 KCNK3 KCTD17 KRT17 LEF1 LGI2 LINGO1 LYSMD2 LZTS3 MAL2 MAMDC2 MAP9 MARCHF11 MEIS1 MKX MMP15 MMP24 MPPED1 MRPS21 MT-ND3 MT3 MYO1B NAA38 NCDN NDRG4 NDUFA6 NDUFB11 NDUFS5 NECTIN1 NEFH NEXN NGRN NPM2 NPTX1 NPTXR NR2F2 NRIP3 NTNG2 NWD1 NXPH1 OAT PAK5 PCP4 PCSK1N PDGFD PHF24 PHYHIP PIANP PKNOX2 PLEKHD1 POLN PRDM8 PRKG2 PSEN2 PTPN3 PVALB PYURF RAB15 RAPGEFL1 RGS8 RIMKLA RIT2 RNF6 RPH3A RUNDC3A SAMD5 SCAMP5 SCN2B SCRT1 SEPTIN3 SHOX2 SLC12A8 SLC17A6 SLC17A7 SLC38A11 SLC60A1 SLC6A11 SLIT2 SNCAIP SNCG SPHKAP ST8SIA5 ST8SIA6 STAC2 STEAP2 SYNDIG1 SYNPR SYT13 SYT4 SYT5 SYT9 TAFA2 TAFA4 TAGLN3 TBR1 TCEAL5 TCERG1L THEMIS THSD7B TMEM151B TMEM25 TMEM266 TMEM35A TMEM63C TRHDE TSPAN13 TSPAN9 TUBA4A TUBA8 TYRO3 UACA UQCRB UQCRQ VIPR2 VSTM2L VWC2L WNT3 ZBTB7A ZBTB7C ZIC1

Column: media-1.xlsx-TableS8_-_TableS8_Gene_module_l-Unnamed_1
Caption: From 11 marmosets (**TableS1**)
Genes (359): ABCA8 ABCB4 ABTB2 ACAP1 ACSL1 ACSL5 ADAM28 AGMO AHNAK ALOX5 ANLN ANTXR2 ANXA1 ANXA2 APOD AQP4 ARHGAP18 ARHGAP25 ARHGAP33 ARHGAP42 ARHGAP6 ARHGDIB ARHGEF10 ARPC5 ARRB2 ASIC4 ATAD2 B2M B4GALT1 BANK1 BCAS1 BCL2A1 BIN2 BLNK BNC2 BRCA2 C10orf90 C1QB C1QL1 CA2 CAP1 CAPG CAPN2 CASP10 CASP4 CAT CAVIN3 CBFB CCDC80 CCDC88C CD14 CD226 CD302 CD44 CD53 CD58 CD63 CD86 CDC14A CECR2 CENPE CEP128 CHIT1 CHST15 CLEC2B CLIC4 CMTM7 CNN3 COLEC12 CORO1A COTL1 CPED1 CPM CPNE2 CREB3L2 CSF1 CTSA CTSC CTSH CTSK CTSS CTSZ CYBB CYBRD1 CYFIP1 CYP27A1 DAAM2 DAP DDX60 DENND2A DHRS3 DOCK1 DOCK5 DOCK8 EDEM1 EDNRB EFEMP1 EHD4 ELF1 EMP3 ENO4 ENPP2 EPB41L4A EPS8 ERMN ETS1 EYA2 EZR F13A1 FABP5 FAM107B FAM227B FBP1 FERMT3 FKBP5 FLI1 FLT1 FN1 FOLH1 FYB1 GALM GALNT15 GATAD2A GATM GBP1 GLIS3 GMFG GPNMB GPRC5B HAVCR2 HELB HERC6 HLA-DQA1 HLA-E HMGB2 HYDIN ID3 IFIT2 IFNGR2 IGF2R IGFBP2 IGFBP3 IGFBP5 IGFBP7 IKZF1 IL13RA1 IL6R INPP5D IQCH IQCK IQGAP2 IRAK2 ITGA4 ITGA5 ITGAM ITGAV ITGAX ITGB5 ITK ITPKB KIF20B KLF6 KLHL4 KMO KYNU LAMA5 LAP3 LAPTM5 LATS2 LBR LCP1 LCP2 LGALS1 LGALS3 LIMA1 LITAF LMNA LMO2 LPAR1 LPCAT2 LPXN LRRC1 LRRK1 LY9 LYN LYZ MAG MATN2 MBOAT1 MCTP2 MCUB MEGF10 MGME1 MIS18BP1 MMP9 MMS22L MOB1A MOB3B MOG MOSPD2 MRC2 MSN MSR1 MXRA5 MYO16 MYO1F MYOF NAGK NCF2 NCKAP1L NEDD1 NEDD4 NEK6 NEK7 NFATC2 NHSL1 NIBAN1 NLRP1 NPL NRP2 NUB1 OSTF1 PACSIN2 PADI2 PALD1 PARP14 PARP9 PCSK6 PDGFRA PDLIM4 PEBP4 PECAM1 PIK3AP1 PIK3R5 PLA2G4A PLA2G7 PLA2R1 PLAAT3 PLBD1 PLCE1 PLCG2 PLEK PLEKHH1 PLIN3 PLLP PMEPA1 PMP22 PRKD3 PRKX PRR5L PRTFDC1 PTBP3 R3HCC1L RAB37 RANBP3L RASGRP3 RBBP8 RBL1 RBM47 REL RELL1 RESF1 RFX4 RGCC RIGI RIN2 RIN3 RNF144B RPL10A RPS13 RPS18 RPS6KA1 RRBP1 RREB1 RUNX1 S100A6 S100A8 S100A9 SAMHD1 SAMSN1 SARM1 SCPEP1 SEMA3C SERPINB1 SGCG SH3PXD2B SHROOM4 SLC11A1 SLC25A29 SLC35F4 SLC37A2 SLC9A8 SLCO2B1 SLX4IP SMC4 SMOC1 SNED1 SNTB1 SP110 SP140 SPAG16 SPARC SPP1 SPSB1 SRBD1 ST6GAL1 STAT1 STAT5A STK17A STK38 STON2 SYK SYNE2 SYT6 TALDO1 TAP1 TBXAS1 TCF7L1 TFEB TFPI TFRC TGFB1 TGFB2 TGFBR1 TGFBR2 TGFBR3 TIMP1 TIPE3 TLN1 TLR4 TMCC3 TMEM123 TMEM144 TMEM38B TMEM71 TMPO TNC TNFAIP8 TNIP1 TNS1 TNS3 TP53BP2 TRAF3IP3 TREM2 TSPO TUBB2B UGT8 VAT1L VAV1 VCAN VIM VSIG4 WASF2 WDFY4 ZBTB20 ZC3HAV1 ZCCHC24 ZFP36L1 ZNF521

Column: media-1.xlsx-TableS8_-_TableS8_Gene_module_l-Unnamed_3
Caption: From 11 marmosets (**TableS1**)
Genes (965): AANAT AASDH ABI3BP ABITRAM ABO ABT1 ACAA1 ACAD9 ACMSD ACOT8 ACSL6 ACSM5 ADAD1 ADAM11 ADAM17 ADAM18 ADAM23 ADAMTS18 ADAP2 ADAR ADGRB1 ADGRG3 ADORA2B ADPGK ADPRH AEBP2 AGBL5 AIDA AKAP17A AKAP19 AKR7A2 AKR7L ALG3 ALPK2 ALS2 ALS2CL ALX1 AMBRA1 AMDHD1 AMMECR1 AMZ1 ANGPTL2 ANKFN1 ANKRD24 ANKRD31 ANKRD39 ANKRD55 ANKRD61 ANKS6 APOA1 APOM ARFGAP3 ARHGEF17 ARHGEF25 ARHGEF37 ARL1 ARL6 ARSD ARSK ASAP2 ASAP3 ASH2L ATAT1 ATF7IP ATP10B ATP10D ATP4A ATP5MF ATP6V0A2 ATP8B4 ATR ATRN AVL9 B3GAT1 BAHCC1 BBS10 BCAP31 BCO2 BCR BECN1 BHLHE41 BICRA BLTP2 BNIP3 BPIFC BSG BUD13 C14orf132 C15orf40 C18orf54 C1orf115 C1orf56 C21orf91 C4orf33 C7orf25 CA5B CACNA1E CALHM2 CALHM5 CALR3 CAND1 CAND2 CAP1 CAPN10 CAPN2 CASP2 CBFA2T2 CBLB CBX5 CCDC116 CCDC146 CCDC191 CCDC40 CCDC71 CCL27 CCR9 CCT6B CD24 CD2AP CD47 CD81 CDC16 CDC37 CDCA7L CDH22 CDK10 CDKL1 CDKL3 CDKN1C CDKN2AIP CEACAM16 CELA1 CENATAC CEND1 CEP131 CEP43 CEP57L1 CEP70 CEP85 CFAP20 CFAP20DC CFL1 CGGBP1 CHD8 CHIC2 CHORDC1 CHRDL2 CHTOP CIAO1 CIAO2A CIAPIN1 CIDEA CILP CIMAP2 CLBA1 CLDN10 CLGN CLOCK CNMD CNOT10 CNTROB COG4 COG5 COL14A1 COL23A1 COL26A1 COL6A3 COL6A6 COPS2 COQ3 COX11 CPS1 CPT2 CREB1 CRIPT CSPP1 CSTF1 CTCF CTNNBIP1 CWF19L2 CXorf58 CYP4F2 CYP4V2 CYP51A1 DAB2IP DACT2 DAPK3 DCLRE1A DCP2 DCTN5 DDI2 DDX27 DDX59 DECR2 DEGS2 DENND6A DGKK DHRS1 DHX32 DHX37 DKC1 DLAT DMC1 DNAAF1 DNAAF8 DNAH11 DNAH8 DNAJA4 DNAJC12 DNAJC13 DNAJC17 DNAJC5 DNLZ DOP1A DPH6 DPH7 DPM1 DPP3 DPY30 DPYSL3 DSEL DSTYK DUS3L DYNC2LI1 DYRK2 EAF1 ECH1 EDN2 EEF1AKMT1 EFCAB12 EGFL7 EIF3J EIF4EBP1 EIF4EBP2 EIF5 ELAVL1 ELMO3 ELN ELOVL6 ENDOU ENPP6 ENTPD5 ENTPD8 ENTREP3 EPHX2 ERCC3 ERG28 ERICH1 ERICH6 ERLIN2 ERN2 ETFBKMT ETV5 EVL EXOSC5 EXOSC7 EYA4 F7 FABP1 FADD FADS1 FAM133A FAM178B FAM185A FAM194C FAM229B FAM32A FAM50B FAM53A FASTKD5 FAT2 FAXDC2 FBXL3 FBXW8 FCAR FER1L5 FERRY3 FGF18 FGF7 FGG FIBIN FKBP7 FLCN FLVCR1 FOXP3 FOXR1 FPGS FRA10AC1 FRMPD1 FSTL1 FXR1 FZD2 GALNS GALNT3 GAR1 GASK1A GCC1 GCDH GEMIN5 GEMIN6 GFM1 GGH GGPS1 GHR GIN1 GLI1 GLI4 GLOD4 GLS2 GLTPD2 GMPPB GMPR2 GOLGA1 GOLGA2 GOLM1 GPKOW GPR108 GPR149 GPR160 GPRASP3 GRHL1 GRHL3 GRIK5 GRK4 GRPEL1 GRPEL2 GTF2A1L GTF2E1 GTF3C3 GUCA1B GXYLT2 GZMK H1-10 H2BC18 HADH HAMP HARBI1 HAUS7 HCCS HDAC4 HDDC2 HDIP1 HEG1 HEMK1 HEMK2 HES4 HGH1 HGS HINFP HKDC1 HMGN3 HMOX2 HNRNPD HNRNPUL1 HPS1 HPS5 HROB HS3ST3A1 HSBP1 HSF1 HSF2BP HSF4 HSPA4L HSPBP1 HTRA2 HYAL1 IBTK IFIT5 IFNGR2 IGF2R IKBKB IL17RD IL36R ILK IMPG2 ING2 INTS10 INTS14 INTS15 IRAK1BP1 IRF2BP1 IRF2BPL ISCA2 ITGB1BP1 ITPA ITPKA IWS1 JAGN1 JOSD2 JRK JUP KANSL2 KASH5 KAT2B KAT8 KATNAL1 KBTBD12 KBTBD3 KCMF1 KCNN3 KDM1A KDM3B KHDC3L KIAA0513 KIAA0586 KIAA1191 KIF18A KIF5A KIRREL1 KLF13 KLK10 KMT5A KNTC1 KRABD2 KXD1 KY L2HGDH LAMB1 LAMP1 LARP4B LATS2 LENG1 LGR6 LIG1 LIMS2 LIN9 LINGO3 LIPT1 LMF2 LOXL3 LRIG1 LRRC34 LRRC39 LRRC75A LRRC8A LURAP1 LURAP1L LY86 LYNX1 LYPD4 LYRM2 LYRM7 LYSMD3 MACO1 MAK16 MALSU1 MAN2A2 MAP3K11 MAP3K13 MAP3K3 MAP3K4 MAP3K8 MAPK3 MARCHF2 MATCAP1 MATCAP2 MBD1 MBD3 MBD4 MCOLN3 ME3 MECP2 MED13 MED14 MED23 MED6 MEGF11 MEGF6 MEIKIN MEN1 MESP2 METTL18 METTL5 MFF MFSD1 MFSD11 MGARP MGAT4A MGST2 MID2 MINDY3 MINPP1 MIP MISO1 MITD1 MMAA MMUT MOB3C MON1A MORC2 MOV10 MRE11 MRM3 MRPL22 MRPL39 MRPL4 MRPL49 MRPS16 MST1R MSX2 MTERF4 MTMR7 MTO1 MTRF1 MTRR MUSK MVB12B MYBPC2 MYCL MYH15 MYH3 MYLK3 MYO19 MYO3A MYOD1 MYT1 MZF1 N4BP2 NAA20 NAALADL2 NABP1 NAPRT NARS2 NAT1 NAT16 NCAPD2 NCBP1 NCOA4 NDOR1 NDUFAF7 NEK6 NF1 NFYA NHERF1 NHLRC3 NMD3 NME7 NOA1 NOC4L NOSIP NPEPL1 NPNT NPR1 NR2F6 NR4A1 NRAP NRBF2 NRN1L NRTN NT5DC3 NT5E NTSR2 NUP214 NUP35 NUP43 NUP58 NUP88 NUPR2 NXT1 OCEL1 OGDH ORAI1 OSBPL2 OSER1 OTOGL PANK1 PARP8 PC PCCB PCDH17 PCMTD2 PCP4L1 PDAP1 PDZD7 PEX16 PEX5 PEX6 PFKFB1 PGAP6 PGBD1 PGRMC1 PHEX PHF7 PHYHD1 PIGB PIGG PIK3R4 PIK3R6 PIWIL2 PKD1L3 PLA2G6 PLAAT1 PLAAT2 PLCB3 PLEC PLEK2 PLEKHG5 PLEKHH2 PLSCR4 PLXDC1 PMM2 PNMA2 PNPLA2 PNPLA6 POC1B POLDIP2 POLG2 POLR1B POLR1F POR PPFIA3 PPP1R12C PPP2R5E PPRC1 PQBP1 PRCP PRELID2 PRELID3A PRIMPOL PRKCSH PRKD3 PRKX PROX1 PRR14 PRR36 PRRT3 PRRT4 PRSS22 PRSS41 PSMA8 PSMG2 PTAR1 PTBP3 PTCRA PTGER1 PUM3 PUS1 PYM1 PYROXD1 QRFPR QRICH1 R3HCC1 RAB37 RAB3GAP1 RAB43 RAB9A RAD1 RASSF4 RASSF9 RBFA RBM28 RBM33 RCC1 RDH13 RECQL4 REEP1 RFWD3 RFXAP RGS2 RHOD RIIAD1 RIMKLB RIPOR1 RLIG1 RMND5B RNASEL RNF114 RNF115 RNF149 RNF212 RNF40 RNPEP RPA3 RPL3L RPL41 RPS3A RPS6KA6 RPS6KB1 RPUSD2 RRAS RRM2 RRP9 RSPRY1 RTF2 RUNDC1 RXFP1 RYK SAC3D1 SAG SAP30L SAYSD1 SCAF4 SCLY SCML4 SCN1B SCRN1 SDHAF2 SDHAF3 SDR39U1 SEC22B SEH1L SELENOW SENP5 SEPSECS SERP2 SF3A1 SFI1 SFXN1 SFXN2 SGMS1 SGMS2 SH3BP2 SHARPIN SHLD2 SIAH3 SIDT1 SIN3B SLC10A3 SLC11A2 SLC12A9 SLC17A5 SLC22A31 SLC23A3 SLC25A15 SLC25A21 SLC25A25 SLC25A30 SLC26A9 SLC27A5 SLC2A4 SLC2A9 SLC31A1 SLC35B4 SLC39A13 SLC44A3 SLC68A1 SLC6A12 SLC7A1 SLCO1A2 SLCO4C1 SLITRK3 SLURP2 SMC5 SMIM1 SMPDL3A SNAP29 SNRNP25 SNTG2 SNX13 SOCS5 SOCS7 SOX2 SOX4 SPACA6 SPATA24 SPATA2L SPESP1 SPG21 SPG7 SQLE SRR SRRD SRSF12 SSRP1 ST7L ST8SIA2 STAM2 STARD7 STBD1 STK16 STK33 STK36 STMN4 STOML1 STRADB STRC SUFU SUGCT SULT2B1 SUN2 SUPT20H SWI5 SYCE1 SYCP1 SYCP2L SYNC SZT2 TAF3 TAF8 TAGLN TBC1D16 TBC1D25 TBC1D2B TBC1D32 TBC1D9 TCF20 TDRD7 TECTA TEKT5 TENM3 TENT2 TERF2 TEX10 TFAP4 TFEC TG THAP10 THAP2 THOC2 TIMM17B TINAG TLCD1 TLCD3A TM4SF5 TM7SF3 TMC2 TMC6 TMCC3 TMEM120B TMEM134 TMEM145 TMEM163 TMEM222 TMEM231 TMEM234 TMEM244 TMEM265 TMEM33 TMEM61 TMEM87A TMEM94 TMOD4 TMPRSS13 TMTC3 TNFAIP8 TNFSF9 TNPO1 TOPBP1 TOX3 TP53I13 TPP1 TPPP3 TRAF7 TRAPPC11 TRAPPC3L TREML1 TRIM36 TRIM37 TRIP6 TRMT10A TRMT61B TRPC1 TRPM6 TRPT1 TSC1 TSEN54 TSPAN33 TSR1 TSR3 TTC23 TTC27 TTK TUSC2 TXNDC9 TXNRD3 TYRP1 TYSND1 UBA3 UBAC1 UBASH3A UBE2M UBE2QL1 UBE4A UBIAD1 UBL3 UBTD2 UBXN2B UCK2 UGGT1 UPF1 USP13 USP19 USP21 USP30 USP31 USP46 USP47 VOPP1 VPS4B VTI1A WARS2 WBP2NL WDR37 WDR48 WDR5 WDR55 WDR62 WDR64 WHR1 WIPI2 WNT9A WRAP53 WRN WT1 XAF1 XRCC1 XTBD1 YDJC YIF1B YME1L1 ZBED11 ZBED8 ZBTB25 ZC3H3 ZC3H8 ZCCHC7 ZDHHC1 ZDHHC15 ZDHHC16 ZDHHC24 ZFAT ZFHX4 ZFP1 ZMAT1 ZMYM6 ZNF101 ZNF140 ZNF165 ZNF2 ZNF205 ZNF212 ZNF225 ZNF23 ZNF283 ZNF300 ZNF324B ZNF334 ZNF37A ZNF408 ZNF41 ZNF43 ZNF449 ZNF45 ZNF484 ZNF500 ZNF547 ZNF555 ZNF563 ZNF568 ZNF579 ZNF582 ZNF585B ZNF615 ZNF688 ZNF692 ZNF711 ZNF740 ZNF782 ZNF800 ZNF821 ZNF829 ZNF862 ZNF879 ZSCAN2 ZSCAN4

Column: media-1.xlsx-TableS8_-_TableS8_Gene_module_l-Unnamed_4
Caption: From 11 marmosets (**TableS1**)
Genes (748): A1BG ABCA1 ABCA6 ABHD12 ABI3 ABRACL ABTB2 ACO2 ACOD1 ACRBP ACSL5 ACVRL1 ADA ADAM28 ADAMTSL5 ADGRD1 ADGRE3 ADISSP AGA AKR1A1 ALDH1B1 ALDH9A1 ALOX5 AMDHD2 ANKRD22 ANPEP AOC1 AP1S2 APBB1IP APOE AQP6 ARHGAP15 ARHGAP27 ARHGAP4 ARHGAP45 ARHGDIB ARPC2 ARPC3 ARPC5 ARRB2 ARRDC2 ASAH1 ASIC5 ATF4 ATG12 ATG3 ATP13A3 ATP6V1F ATP6V1G1 B4GALNT3 B4GALT1 BACH1 BAK1 BATF BATF3 BCAR3 BCL2L11 BIN2 BIRC3 BLM BLNK BMF BMP1 BNIPL BRI3 BTF3 BTK C1QA C1QB C1QL2 C1RL C1orf162 C1orf53 C1orf54 C3 C8orf89 CALB2 CALCA CALHM6 CAMP CAPG CAPN1 CAPZB CARD16 CARD19 CASP10 CASP4 CASP7 CBR3 CCDC102A CCDC88B CCL17 CCL2 CCL20 CCL21 CCN5 CCPG1 CD14 CD164 CD180 CD1B CD1C CD2 CD200R1L CD247 CD274 CD300H CD302 CD36 CD37 CD3D CD3E CD3G CD40 CD52 CD53 CD5L CD63 CD68 CD74 CD82 CD84 CD9 CD99 CDH10 CDH6 CEBPE CEP20 CFAP95 CFP CGA CHADL CHIT1 CHLSN CHST15 CIITA CISH CKLF CLEC11A CLEC12A CLEC2B CLEC4A CLEC6A CLEC7A CLYBL CMTM7 CNTNAP2 COLEC12 COMMD3 COMMD6 COMTD1 CORO1A COTL1 COX6A2 CP CPN2 CPVL CPZ CRYBG2 CSF1R CSK CSKMT CSNK2B CST9 CTSA CTSB CTSC CTSD CTSH CTSK CTSL CTSW CTSZ CUL2 CUX2 CWC15 CX3CR1 CXCL11 CXCL9 CXCR4 CYB5R1 CYBA CYBB CYP19A1 CYP1B1 CYSLTR1 CYTIP DAGLB DCAF13 DDB1 DECR1 DEGS1 DENND2D DHRS3 DHRS9 DHX34 DHX40 DNASE1L1 DOK1 DPEP2 DPEP3 DPP4 DST DUSP23 EEF1G EFCAB3 EFHC1 EIF1 EIF3D EIF3G EIF3H EIF3K EIF4A1 EIF4EBP3 ELAPOR1 ELF1 EML4 EPHB3 EPOR ERAP1 ERGIC1 ETV7 EXPH5 F11R F13A1 FABP4 FAH FAM20C FAM78A FAU FBP1 FBXO7 FBXW2 FCHO2 FCMR FCRLB FERMT3 FGD3 FGL2 FIGLA FLI1 FLT3LG FMNL1 FN1 FOLR2 FRG1 FSTL5 FTL FUCA1 FYRD1 GADD45G GAL GALM GAS2L3 GATA6 GBP1 GBP5 GCH1 GCLC GDF10 GGA2 GIMAP4 GLB1 GLCE GLDN GLIPR1 GMFG GNA15 GNB4 GNG8 GNGT2 GNPDA1 GPNMB GPR132 GPR176 GPR84 GRAMD1A GRAP2 GSAP GSDMD GTF2H1 GYPC HADHB HCK HCST HHEX HK2 HLA-DMA HLA-DPA1 HLA-DQA1 HLA-DQA2 HLA-DRB5 HLA-E HLX HOMER3 HOXC4 HPRT1 HS3ST6 HSD17B11 HSD17B14 HSD17B8 HSH2D HVCN1 IDO1 IFI35 IFITM1 IFNGR1 IGF1 IGFBP2 IGSF1 IKZF1 IL13RA1 IL15 IL15RA IL1B IL1R2 IL27 IL2RA IL2RG IL4I1 IL7R INCENP INKA1 INPP5D IPO8 IQCK IQGAP2 IRAK1 IRAK4 IRF2 IRF8 ITGAM ITGAX ITGB5 JAK3 JAML JARID2 KANK4 KCNAB2 KCNG1 KCNG4 KCNMA1 KCNMB1 KCP KDELR2 KIF15 KIF9 KIZ KLF4 KLHL6 KLK1 KLRK1 KYNU LAG3 LAMTOR2 LAPTM5 LAYN LBR LCMT1 LCP1 LGALS1 LHFPL2 LILRA4 LIPA LLPH LMO2 LPXN LRP10 LRRFIP1 LRRK1 LRRK2 LSP1 LTB LTBR LTC4S LY9 LYN LYST LYZ MANBA MAP4K1 MAPKAPK2 MARCKS MARCO MAZ MBNL1 MCTP2 MDP1 MED18 MERTK MMEL1 MMP1 MMP12 MMP2 MMP7 MMP8 MMP9 MOB1A MPEG1 MR1 MRC1 MRC2 MRPL32 MRPL41 MRPL52 MRPL53 MRPS15 MS4A7 MSR1 MTIF3 MTMR14 MXD4 MYH9 MYO18B MYO1F MYO1G MYOF NAAA NAGK NAMPT NCF1 NCF4 NCR1 NDUFAF4 NECAB2 NECAP2 NENF NFE2 NFKBIZ NIBAN1 NIPAL1 NKG7 NLRP12 NOD2 NOP53 NPC2 NPL NQO2 NR1H3 NRP2 NSL1 NUDT22 NUDT8 OAF OARD1 OCSTAMP OGFOD3 OLR1 ORAI3 OS9 OSBPL11 OSTM1 P2RY13 PALD1 PAM PANX3 PAPPA2 PARP11 PARVG PAX8 PDGFB PDXK PEBP4 PEPD PET100 PFKFB4 PGM2 PI3 PIK3AP1 PIK3CD PIK3CG PIK3IP1 PIK3R5 PIM1 PKD2L1 PLA2G7 PLAC8 PLCB2 PLEK PLEKHO1 PLSCR1 PLTP PLXNC1 PM20D2 PPA1 PPARG PPT1 PRAM1 PRDM1 PRDX6 PRF1 PRICKLE3 PSMB9 PTGER2 PTGER4 PTGR1 PTPN2 PTPN4 PTPN6 PTPRC PTPRJ PTRH2 PYCARD PYGL QPCT RAB11FIP1 RAB31 RAB32 RABGAP1L RAC1 RAC2 RAMP2 RASGRP3 RASSF3 RBBP9 RBM47 RBP7 RBPJ RCC2 RELL1 RENBP RER1 RETN RETSAT RFX5 RGS1 RGS10 RGS18 RHBDF2 RHOBTB2 RMDN3 RNF113A RNF130 RNF19B RP2 RPIA RPL10A RPL11 RPL18A RPL23 RPL27 RPL28 RPL31 RPL35 RPL35A RPL36AL RPL38 RPL8 RPL9 RPLP0 RPLP1 RPLP2 RPN2 RPRD2 RPS11 RPS15 RPS15A RPS16 RPS18 RPS21 RPS23 RPS28 RPS3 RPS5 RPS6KA1 RRAGD RREB1 RSPO1 RUNX1 RXFP2 S100A12 S100A13 S100A4 S100A8 S100A9 SALL1 SAMSN1 SAP18 SAT1 SCARB1 SCGB3A1 SCO1 SCPEP1 SDSL SELL SEMA3C SEMA4A SEPTIN11 SERPINA1 SERPINA11 SERPINB10 SERPINB9 SGCA SGPL1 SGPP1 SH3GLB1 SHISA3 SHKBP1 SIGIRR SIPA1 SIVA1 SLA SLAMF7 SLAMF8 SLC10A6 SLC11A1 SLC13A2 SLC15A1 SLC15A4 SLC1A5 SLC25A29 SLC29A3 SLC2A5 SLC37A2 SLC38A5 SLC39A11 SLC39A8 SLC46A3 SLC7A10 SLC9A9 SLCO2B1 SMAP2 SMARCC1 SMS SORL1 SPATA16 SPCS3 SPINT1 SPMIP1 SPR SQSTM1 SRD5A3 SSR1 SSR2 SSR4 ST20-MTHFS ST6GAL1 ST8SIA4 STAB1 STAT1 STAT5A STEAP4 STK10 STK26 STX3 STX7 STXBP2 SULF2 SULT1C2 SUMF1 SUMO3 SUSD3 SWAP70 SYK SYN1 SYNGR1 SYPL1 TACR2 TAL1 TANK TAP1 TAPBPL TBC1D1 TBC1D10A TBC1D20 TBX21 TBXAS1 TCIRG1 TGFB1 TGFB2 TGFBI TGFBR2 TIGIT TIMP1 TIMP2 TIPE2 TIPE3 TLE3 TLR2 TLR3 TLR4 TLR8 TM6SF1 TMBIM6 TMED3 TMEM165 TMEM208 TMEM219 TMEM220 TMEM243 TMEM258 TMEM50A TMEM51 TMEM91 TMIGD3 TNFAIP2 TNFAIP3 TNFRSF1B TNFSF8 TNNI2 TOR3A TP53INP1 TPCN2 TRAF3IP3 TRAM1 TREM1 TREM2 TREX1 TRIM22 TRIOBP TRO TRPV2 TSEN34 TSHR TSPAN4 TSPO TTC31 TTC7A UBA7 UBE2J1 UBTD1 UBXN1 UNC5CL UNC93A UNC93B1 UPP1 USHBP1 USP48 UXT VAV1 VIPR1 VPS26B VPS50 VSIG10 VSIG2 VSIG4 VSTM1 VTN WDFY4 WFDC2 XRCC5 XRN2 XXYLT1 ZC3H12D ZFAND6 ZFYVE26 ZNF627 ZNF750

Column: media-1.xlsx-TableS8_-_TableS8_Gene_module_l-Unnamed_5
Caption: From 11 marmosets (**TableS1**)
Genes (783): AASS ABCA8 ABCC2 ABCD2 ABHD13 ABHD2 ACAD11 ACBD7 ACOX2 ACTMAP ACTR5 ADAMTS1 ADAMTS9 ADGRA2 ADGRG4 ADI1 ADORA1 ADPRM ADRA1A AFAP1 AFF2 AGBL2 AGK AGO2 AGO3 AGPS AK4 AKR1C2 ALDH3B1 ALKBH1 ALPK1 ANKHD1 ANKRD11 ANKRD28 ANTXR2 ANXA6 AP1S3 AP3D1 AP5B1 APLF AR ARAP1 ARCN1 ARHGAP17 ARHGAP40 ARHGAP44 ARID3B ARL6IP1 ARNT2 ASB1 ATE1 ATP11A ATP1B2 ATP2A3 ATP6V0A1 ATP6V1D ATRIP ATXN1L ATXN2L ATXN7L1 ATXN7L2 B3GNT2 BACH2 BAZ2A BBS12 BCAT1 BCAT2 BCDIN3D BCL2 BCL9 BEND6 BICD2 BLTP1 BLTP3B BRCA2 BTBD10 BTBD9 BTN2A2 C17orf75 C1QTNF12 C1orf94 C3orf70 C5AR1 C5orf24 C9orf153 CA13 CACFD1 CACNA1I CACNG8 CACUL1 CALU CAMTA2 CARD18 CASP8 CASP8AP2 CAT CATSPER3 CBR4 CC2D2A CCAR2 CCDC121 CCDC149 CCDC154 CCDC170 CCDC18 CCDC30 CCL1 CCNC CCNE1 CD22 CD28 CD300A CD300LB CD80 CD83 CD96 CDC27 CDC42BPB CDON CDYL2 CEBPZ CELF1 CEP135 CEP162 CEP192 CEP295 CEP68 CEP72 CERT1 CFAP70 CFAP97 CFDP1 CFTR CHD3 CHD5 CHKA CHMP4B CHP1 CISD2 CKAP5 CLCN7 CLEC2L CLPX CLSPN CLXN CMTM8 CNN3 CNNM4 CNOT6L CNOT8 COL27A1 COL3A1 COL4A2 COQ10B COQ9 CPA6 CPNE3 CPSF3 CRLS1 CRYZL1 CSNK1G3 CSRNP2 CTSO CUL3 CWF19L1 CYBRD1 CYGB CYP39A1 CYP3A4 DAP DAPK2 DCAF7 DCLK2 DCTN4 DCUN1D4 DDX21 DDX31 DEFB119 DEPTOR DGKG DHRS13 DHX33 DIMT1 DMXL1 DNAJB12 DNAJC11 DPF2 DPF3 DSP DTWD1 DTX1 DUOX1 DUS4L DZIP3 ECHDC1 EDRF1 EFCAB11 EFNA5 EIF2AK3 EIF2AK4 EIF3I EIF4B EIF4ENIF1 EIF4G2 ELAC2 ELL2 ELMOD1 ELMOD3 ENDOV ENOSF1 EPB41L5 EPN2 ERO1B ESAM EXOG EXOSC3 FA2H FAM107A FAM114A2 FAM120A FAM151B FAM168A FAM184A FAM193A FANCG FASN FBH1 FBXL13 FBXO10 FBXO28 FBXW4 FERMT2 FGD4 FGF2 FH FHIT FIRRM FITM1 FITM2 FN3K FNBP4 FOXK1 FOXN2 FOXN3 FRK FRMD8 FTSJ3 FYN G3BP1 G3BP2 GAB3 GABRP GADL1 GAN GAS7 GATAD2B GBP4 GDAP2 GEMIN2 GFPT1 GLO1 GNAI3 GNE GNPTAB GNPTG GNS GPATCH8 GPC3 GPS2 GPSM2 GRAMD1B GRIK4 GRIN1 GSG1 GSK3B GSTM4 GUCD1 GUCY1A2 GYG1 H2AC20 HACE1 HAS2 HDAC1 HDHD5 HEATR1 HELLS HELZ HERC4 HIBCH HK1 HLCS HMBOX1 HMGCL HMGN1 HMGN4 HMGXB3 HNF4G HNRNPH3 HPS3 HR HTR2B ID4 IDH3A IFT80 IGDCC3 IGSF6 IL10RB IL3RA INTU INVS IPMK ITFG2 ITGA11 IVD JPT2 JSRP1 KANSL3 KAT5 KAT6B KAT7 KCNAB3 KCND1 KCNT1 KCTD13 KCTD2 KDM7A KHDRBS1 KIF1A KIF27 KIFBP KLF12 KLHDC10 KLHL18 KLKB1 KRAS L3MBTL1 LCLAT1 LEF1 LETM1 LIFR LIG3 LIMK2 LIPK LMBRD2 LMLN LNPEP LONP2 LONRF3 LOXL2 LPGAT1 LPIN1 LRP4 LRRC40 LRRC4B LRRCC1 LRRIQ4 LSM11 LSM12 LUZP1 LYSET MAP3K1 MAP7D3 MAPK1 MAPK6 MARCHF7 MARK2 MBOAT2 MED1 MED16 MEGF8 METAP1 METAP2 METTL16 METTL25 METTL8 MFN1 MIDEAS MIER1 MILR1 MINDY2 MIS18BP1 MLF1 MLLT6 MLXIP MMP14 MMP24 MORC3 MOV10L1 MRAP MRAP2 MRPL16 MRPS10 MRPS23 MRPS35 MRPS5 MRTFA MSANTD4 MTARC1 MTHFSD MTMR12 MTMR2 MTPAP MYDGF MYH14 MYNN MYO16 MYOCD NAB1 NAPG NCF2 NCKIPSD NECAP1 NEK1 NEK11 NEK7 NEK9 NEMP2 NFATC2IP NFIL3 NFIX NFXL1 NHSL2 NID1 NIN NINJ2 NIPA2 NKAP NLK NMT1 NRSN1 NSMAF NTF3 NTRK3 NUBPL NUDT18 NUFIP1 NUMB NUP107 NUP153 NXPH2 OAZ2 OBI1 ODR4 OPRD1 ORC2 OSMR OTUD3 OTUD4 OTUD7A OTULINL OVCA2 OXSR1 P4HA1 PABIR2 PAICS PAIP2B PAK2 PALB2 PARG PAWR PAXIP1 PBDC1 PCGF6 PCNX1 PDK1 PDK3 PEF1 PER3 PEX3 PEX7 PFDN1 PGAP1 PGD PGLYRP2 PHACTR2 PHAF1 PHC2 PHF14 PHF21A PHF5A PHF8 PHKB PIEZO2 PIGF PIK3C2G PITRM1 PKD2 PKIB PKP2 PLAGL2 PLEKHF2 PLPPR1 PLS1 PLS3 PLXNA2 PODXL2 POLA1 POLDIP3 PPP2R1B PPT2 PRIM2 PRKAA2 PRKAR1B PRMT3 PRMT9 PROSER1 PRPF39 PRRC2B PRRX1 PRRX2 PSMD7 PSME3IP1 PSMG1 PSPN PTBP2 PTGR3 PTPN14 PTPN18 PTPRA PTPRE PTPRS PURA PXK PXMP2 R3HCC1L RAB22A RAB3GAP2 RABL3 RAD21 RAD9A RAF1 RALGAPA1 RAP1B RARB RCAN3 RCBTB1 RCSD1 REXO4 RFC1 RFX2 RGL1 RHBDL3 RHOJ RIBC1 RIC3 RICTOR RIMS3 RINL RINT1 RIOK1 RIOK3 RMP64 RNF125 RNF168 RNF213 RNF24 RNF38 RPAP3 RPRD1A RPTOR RPUSD3 RRP15 RRS1 RUFY1 RUVBL2 RWDD2B SACK1G SACS SAXO6 SCG2 SCN10A SCN5A SCUBE2 SDR9C7 SEC23IP SEMA3A SENP1 SERBP1 SERINC2 SERINC3 SESN3 SESTD1 SETD5 SETDB1 SFMBT1 SFPQ SFT2D1 SH2D2A SH2D4A SHFL SHQ1 SIPA1L1 SKAP2 SLC17A8 SLC19A2 SLC22A15 SLC25A20 SLC25A23 SLC25A36 SLC25A43 SLC29A1 SLC2A10 SLC35A1 SLC35D1 SLC35E3 SLC35F2 SLC43A2 SLC45A4 SLC4A1AP SLC4A5 SLC6A6 SLC8A3 SLC9A2 SLC9A5 SLC9A7 SLC9D1 SLF2 SLX4IP SMAD5 SMAP1 SMIM20 SMIM7 SMNDC1 SMURF2 SNX11 SNX30 SP140 SPAG9 SPATA1 SPATA25 SPATS1 SPINK8 SPOCK2 SPRTN SRBD1 SRD5A1 SRFBP1 SRPRA SRRM1 SRRM4 SSX2IP ST3GAL3 STAT3 STK24 STON2 STOX2 STRADA STX1B SUB1 SUPT7L SUSD6 SYNE3 SYNM SYT2 TAF1D TAF2 TARS3 TCEAL5 TCF4 TCOF1 TDG TECPR2 TET3 TFEB TFRC TGDS THAP8 THBS2 THNSL2 THUMPD2 TIMELESS TIMM44 TMCO4 TMED5 TMEM107 TMEM161B TMEM167B TMEM236 TMEM260 TMEM63C TMEM65 TMUB1 TNFSF10 TNPO2 TNRC18 TOMM40 TOP1 TP53RK TPMT TRAF5 TRIM14 TRIM24 TRIM4 TRIP11 TRIP4 TRMT2B TRPC4 TRPC6 TSACC TSC22D2 TSPAN11 TTC39A TUB TUBGCP3 TXNIP UBA5 UBE2K UBXN2A URB1 USP14 USP15 USP24 USP36 USP37 USP38 USP40 VAPA VASH2 VEGFD VHL VIPAS39 VPS26A VPS53 VPS72 VPS8 VWA5A WASF3 WDCP WDR3 WDR53 WDR76 WNT6 XKR7 XPO1 XPO4 XYLT2 YAP1 YEATS4 YTHDF3 ZBTB10 ZBTB40 ZBTB41 ZBTB44 ZBTB46 ZBTB7A ZC3H12C ZCCHC14 ZCCHC17 ZCCHC4 ZDBF2 ZDHHC17 ZDHHC7 ZER1 ZFAND4 ZFC3H1 ZFP37 ZFYVE28 ZFYVE9 ZHX1 ZHX3 ZKSCAN4 ZMYM2 ZNF157 ZNF181 ZNF189 ZNF267 ZNF274 ZNF287 ZNF318 ZNF385C ZNF407 ZNF438 ZNF462 ZNF514 ZNF565 ZNF624 ZNF641 ZNF644 ZNF667 ZNF669 ZNF700 ZNF790 ZNHIT6

Column: media-1.xlsx-TableS8_-_TableS8_Gene_module_l-Unnamed_6
Caption: From 11 marmosets (**TableS1**)
Genes (759): A3GALT2 AACS AAMDC AAMP AAR2 AARS1 ABCC5 ABCG4 ABHD8 ABTB1 ACADM ACOT13 ACSL4 ACTR10 ACVR1B ADAM15 ADCK2 ADNP AFTPH AHRR AIFM1 AIP AKAP11 AKAP13 AKIP1 AKT3 ALAS1 ALKBH7 ANAPC5 ANK1 ANKRD2 ANKRD29 ANKRD46 ANKRD9 ANKS3 AP1M1 API5 APLP2 APOLD1 APPL2 ARF4 ARF5 ARMC9 ARMCX2 ARSA ASB13 ASB8 ASIC3 ATG2A ATG2B ATP1A1 ATP1B1 ATP2C1 ATP5F1B ATP5F1C ATP5F1D ATP5MC1 ATP5PB ATP6AP2 ATP6V1A ATPAF1 B4GALNT4 B4GALT4 BAG1 BAHD1 BARX2 BCCIP BCL7C BCOR BCS1L BLCAP BLOC1S2 BOLA1 BOLA3 BROX BTC BZW1 C12orf57 C12orf76 C18orf63 C3orf18 C4BPA CANX CAPZA2 CARNMT1 CBX4 CBX7 CC2D1A CCDC124 CCDC127 CCDC25 CCDC82 CCNDBP1 CCSAP CCT2 CDC123 CDC14B CDC42EP5 CDC42SE2 CDH20 CDK14 CDK16 CDK5 CDKN1B CEMIP2 CEP15 CERK CFAP36 CGRRF1 CHMP1A CHMP2A CHMP5 CHPF CHRD CIAO2B CIB2 CIRSR CLCN4 CLIP2 CLPP CMPK1 CNOT3 CNTN6 COA8 COASY COG1 COL4A6 COMMD8 COMMD9 COPB1 COPE COPG1 COPS7A COX7A2L CPO CPSF1 CREB3 CREBL2 CRH CRKL CSNK1D CTTN CUEDC2 CUL1 CUL7 CXXC4 CYB561D1 CYB5D2 CYP2E1 CYREN CYSTM1 DAD1 DCUN1D5 DDX1 DDX3X DDX41 DDX42 DDX49 DDX5 DEF8 DENND4B DHX36 DHX9 DIPK1A DIPK1B DIPK2A DMAC1 DNAAF9 DNAH17 DNAJB5 DNAJB6 DNAJC16 DNAJC21 DNAJC24 DNAJC6 DNAJC7 DNPEP DORIP1 DPP8 DPYSL5 DRAP1 DRC5 DSTN DUSP12 DUSP6 DVL3 DYNC1I1 DYNC2I2 DYRK1A DYRK1B EAPP EBF2 EBF4 ECD ECHS1 ECSIT EED EIF2B4 ELOC ELP5 EMC4 EMC9 EML2 ENTPD4 ENTREP2 EPS15L1 ERCC2 ERLEC1 ESRRA ESRRG EXOC1L EXTL2 FAAH FADS3 FAHD1 FAM13B FAM171A2 FAM174A FAM241B FAM3B FAM50A FAM8A1 FAT1 FBXL15 FBXL6 FBXW11 FBXW5 FCSK FDXR FEM1B FGF12 FIS1 FIZ1 FKBP3 FMC1 FNBP1L FOXJ3 FOXK2 FOXO3 FOXO4 FTO FUBP1 GABPB1 GABRD GABRG2 GADD45GIP1 GALE GBF1 GDAP1 GDE1 GDI2 GDPD1 GEMIN4 GET1 GGNBP2 GGT7 GLCCI1 GLRB GNPDA2 GOLPH3 GOLT1B GOT1 GPAA1 GPR137 GPS1 GRAMD1C GRINA GRK2 GRSF1 GTF2A1 GTF2E2 GTF3A GUK1 H2AZ1 HABP4 HACD3 HAGHL HAPLN4 HAPSTR1 HARS1 HCN3 HDAC2 HDAC5 HDHD3 HEATR3 HECTD1 HID1 HIKESHI HIPK3 HOOK3 HPGDS HRAS HSD17B10 HSPA12A HTR5A IARS1 IDH1 IDH3B IDUA IFI27L2 IFT22 IFT74 IK INHA INSYN1 INTS2 IPO7 IQSEC3 JAKMIP2 KAT14 KATNB1 KCNA2 KCNB1 KCNC1 KCNC3 KIAA0408 KIDINS220 KIF21A KIF5C KIFAP3 KLHDC8A KLHL12 KLHL29 KLHL8 L3HYPDH LARP1B LDAH LEPROTL1 LGI2 LIMK1 LIN7B LMBRD1 LMNB1 LONP1 LPCAT4 LRR1 LRRC20 LRRC38 LRRC41 LRRC49 LRWD1 LSM5 LYSMD2 MAIP1 MAN2C1 MAP7D2 MARCHF11 MARCHF4 MARCHF5 MARCHF6 MARK4 MAST1 MAX MDH1B MED10 MED19 MED21 MED25 METTL21A METTL26 MEX3D MFAP1 MFN2 MGRN1 MGST3 MKKS MKRN1 MMGT1 MNT MPDU1 MPG MPPE1 MPST MPZL3 MRI1 MRPL19 MRPL51 MRPL55 MSL3 MTHFD1 MTMR1 MTMR9 MTREX MTRF1L MTX2 MYBBP1A MYG1 MYL12B MZT1 NAA10 NAA60 NANS NAP1L4 NAPEPLD NAT10 NCEH1 NCOR2 NDUFA10 NDUFA12 NDUFA13 NDUFA6 NDUFA8 NDUFAF1 NDUFB3 NDUFB5 NDUFB7 NDUFS2 NDUFS3 NDUFS4 NDUFS8 NDUFV3 NEFH NEFL NEFM NELL1 NFKBIL1 NFU1 NFYC NISCH NLE1 NME9 NOP16 NOXA1 NPEPPS NR1D1 NR1H2 NR2C2AP NSDHL NSF NSFL1C NSUN5 NTAQ1 NUCLEOLIN NUDC NUDT14 NUDT16 NUDT21 NWD2 OAT OBSL1 OCRL OGA OGDHL OPLAH OVOL2 OXR1 PA2G4 PACSIN2 PAM16 PAPSS1 PAXX PCSK1 PDE1B PDE4DIP PDHA1 PDIA2 PDIA6 PDIK1L PDZD11 PER1 PES1 PFDN6 PGM1 PGRMC2 PHAX PHB1 PHLDB2 PHOSPHO1 PHOSPHO2 PHYH PI4KB PIBF1 PIGS PIK3CB PIN4 PKDCC PLCD4 PLEKHG4B PLEKHJ1 PLIN1 PLPP7 PMS2 PNKD PNPLA4 PNPO POLD2 POLE4 POLN POLR1E POLR2F POLR2G PPARGC1A PPCS PPIP5K2 PPM1A PPM1G PPME1 PPOX PPP1R35 PPP2R5D PPP4R3B PPP6R1 PPP6R3 PRCC PRKAR1A PROKR2 PRPF31 PRPSAP2 PRR14L PSMA1 PSMA4 PSMB1 PSMB10 PSMB2 PSMB5 PSMB6 PSMC3 PSMD14 PSMD2 PSMD3 PSMD8 PSTPIP1 PTDSS1 PTGES2 PTPN11 PTPRM PUM1 PUM2 PXDNL PYURF QTGAL QTRT2 RAB10 RAB14 RAB18 RAB2A RAB39B RAB5IF RAB6A RABEP2 RABGGTB RALA RALBP1 RAP1GDS1 RASGRF1 RBM14 RBM42 RBSN RDH5 REEP5 REPS1 RGS12 RIMKLA RIMS4 RMDN1 RNASEH2C RNF103 RNF111 RNF167 RNF170 RNF207 RNF34 RNF6 RPH3A RRAGC RRP1 RSBN1 RTCB RTN2 RUFY3 RUSC1 RUSC2 SACK1A SBDS SBSPON SCAND1 SCRN2 SDF2 SDHB SDHD SDR42E1 SEC23A SEC23B SEC61G SERF2 SERGEF SF3B2 SFTPC SGCB SGSM3 SH3YL1 SIAH2 SIGMAR1 SIRT6 SLC25A11 SLC25A12 SLC25A3 SLC25A39 SLC25A4 SLC25A46 SLC35H1 SLC36A1 SLC36A4 SLC38A10 SLC39A3 SMG9 SMU1 SMYD2 SNCG SNF8 SNX10 SNX24 SNX27 SNX3 SPATA7 SPDEF SPHK2 SPINDOC SPPL3 SRF SRPRB SRSF7 SSB ST3GAL5 STAMBPL1 STARD10 STARD3NL STAU2 STIP1 STMN2 STMN3 STOML2 STRAP STRBP STX8 SUCLA2 SUCLG1 SUGP2 SULT4A1 SUPT5H SUPT6H SURF2 SYCE1L TBC1D15 TBC1D30 TBC1D7 TCF7 TET1 TEX2 TEX22 TFIP11 THYN1 TIMCC TLCD3B TLE2 TLL1 TM2D1 TM9SF2 TM9SF3 TMA7 TMEM109 TMEM147 TMEM151B TMEM160 TMEM184C TMEM214 TMEM242 TMEM25 TMEM42 TMEM54 TMEM63B TMF1 TMIGD1 TNK2 TOM1 TOX TPGS2 TRAPPC12 TRAPPC4 TRAPPC8 TRHDE TRIB2 TRIM7 TRMT11 TRMT2A TRMU TSC22D3 TSEN2 TSFM TSHZ3 TTC1 TTC39C TUBA8 TUBB TUBB4B TUFM TVP23C TXN2 TXNDC12 UBA1 UBA2 UBE2D1 UBE2D2 UBE2G2 UBE2I UBE2O UBE2Q1 UBE2R2 UBE2S UBXN6 UCHL3 UGCG UGP2 ULK1 UPF2 UQCRB UQCRC1 USE1 USF2 USP22 USP33 USP5 USP7 VDAC3 VPS25 VSIG8 WAC WDR35 WDR45 WDR45B WDR7 WDR82 WHRN XRCC4 YTHDF2 YWHAB ZBTB11 ZBTB2 ZC3H14 ZC3H7B ZCWPW1 ZFAND5 ZFP64 ZFPM1 ZFTRAF1 ZMIZ1 ZNF248 ZNF254 ZNF331 ZNF358 ZNF362 ZNF385A ZNF510 ZNF524 ZNF532 ZNF550 ZNF780A ZNF827 ZNRD2
